Gene lists read by software from the paper's tables and supplementary files (Rummagene). Names were converted to human gene symbols, whatever the organism studied; row order is not kept.

Genes (6): CDH1, CDH2, MMP2, MMP7, MMP9, VEGFA
Column: ott-9-7481.nxml--Gene
Caption: data was performed using the ΔCt values. All the primer sequences are listed in **Table 1**  The primers used for real-time PCRCDH1CDH2MMP2MMP7MMP9VEGFβ-Actin

Paper: PMC5161403
